Paper: PMC3748378
Source: Rummagene, which extracts columns of genes from supplementary tables. Genes are given as human symbols even where the study used another organism, and not in the table's order.

Column: v1.xml-Table_1-Symbol
Genes (10): MSMB SLC34A2 RPTN MUC7 SFTPC GKN1 SFTPA2 HTN3 STATH SFTPD
